Paper: PMC13629789
Gene lists read by software from the paper's tables and supplementary files (Rummagene). Names were converted to human gene symbols, whatever the organism studied; row order is not kept.

Column: ZJOM_A_2739029_SM7864.docx-0-Gene_id; ZJOM_A_2739029_SM7864.docx-0-Gene_name
Genes (36): ALOXE3, ANKRD37, ATF3, AVPI1, B3GAT2, CCL26, CSF2, CSRNP1, DLX2, DNAJA4, DNAJB1, DUSP1, EGR3, FOS, FOSB, HMOX1, HSPA1A, HSPA1B, HSPA6, INSIG1, LSAMP, LURAP1L, NME9, NR4A1, NR4A2, NR4A3, PGF, POU5F1, PPP1R15A, PPP1R3C, RBM44, SIK1, SOCS3, SPRED3, USP50, ZFAND2A
